Paper: PMC3686896
Source: Rummagene, which extracts columns of genes from supplementary tables. Genes are given as human symbols even where the study used another organism, and not in the table's order.

Column: v1.xml-Table_2-Protein
Genes (9): BBC3, HRK, BIK, BID, BAD, BAK1, BCL2L11, BMF, BAX
